Source: Rummagene, which extracts columns of genes from supplementary tables. Genes are given as human symbols even where the study used another organism, and not in the table's order.

Genes (7): F7 ATP5PF F8 F5 F2 F9 F3
Column: molecules-30-03359.nxml-Table_11-No

Paper: PMC12388008
